Source: Rummagene, which extracts columns of genes from supplementary tables. Genes are given as human symbols even where the study used another organism, and not in the table's order.

Genes (433): CBFA2T2, SDE2, TOMM20, STUB1, MAPK9, VKORC1, COQ4, C1R, PRRC2C, GSTZ1, MIB1, PARP1, DNMT3A, ZNF550, RNF216, PIGV, GPX1, MAPK1, TRIM11, NCOA5, DHRS3, EPRS1, SPAST, GNPAT, MOB4, ZNF264, CIAO2B, SOX13, TAF5L, ZNF566, ATXN7L3, TBL3, MED18, SUCO, CEP350, ZNF84, GORASP2, CEP170, ZNF669, SPSB3, SMARCA4, SOX9, MORC2, SRPK2, LONRF2, IARS2, ANAPC1, PEF1, TMEM181, MSL1, NTHL1, ABHD3, PRDM4, ECHDC2, ZNF700, RAB3GAP2, ZNF552, UXS1, MTA3, SUV39H2, ZNF473, CDC42SE1, PXMP2, ZNF792, ZNF44, QTRT2, CBX3, POGZ, FLVCR1, NUP133, NCOA3, CMBL, HIF1AN, PRR14L, ARHGEF11, NAA25, ZNF565, ADNP2, TTC13, BEND3, GBP7, AHCTF1, ARID4B, PLAGL2, TMEM53, FDXR, ATP2B1, ZC3H11A, TTC3, OSGEP, CAMSAP2, TSEN15, SLC28A1, ASPDH, AP3M1, PDCD11, PLEKHH1, DPY19L3, ASH1L, ARF1, ARV1, ACOT1, LBR, RPS6KC1, DHRS4, MAD2L2, PCYT2, HMGXB4, KAT8, PUM2, USP34, SMAD5, STK35, ACBD3, PRPF39, BZW2, BTBD3, MAMLD1, KHDC4, KCTD3, FAAH, TACO1, PXDC1, TSR2, PRDM10, ACBD4, CPSF6, SEPHS2, SRP9, TAF1A, FGGY, VPS26A, PRSS53, RUFY2, PIP5K1A, RFNG, ZNF543, ZNF202, STX6, ADSS2, CHORDC1, NSD1, B4GALT3, DSTYK, ABL2, NCSTN, URB2, ANXA6, AKR1A1, MACROD1, COP1, LGALS8, STRBP, SDCCAG8, BTRC, SHMT1, BCL7A, NR5A2, PDX1, EED, ZBED4, ACY1, VPS54, USP21, ACOT2, WDR25, IGFBP4, HINT2, ABCB10, ZNF562, DHX9, ZBTB34, FAM168B, PTMS, LAMC1, GNPTG, VAMP4, DEDD, ZNF74, MTERF2, ARMC5, EIF4ENIF1, ANKS6, ILF3, FAH, FGD6, PPRC1, INTS7, TIPRL, SLF2, ZNF195, TLR5, GSTA1, SOCS5, HNRNPU, GON4L, SPRTN, PSME3, TMEM82, KDM5B, ZNF224, PEX14, AMDHD2, YY1AP1, MEX3A, VN1R1, ALDH2, DESI2, RPRD1A, FAM20B, TMEM168, CLK2, CCDC93, CCAR1, ATP5IF1, CYB5A, ENAH, PIGC, FANCF, NUFIP2, ITIH1, MSRB1, GMPS, CEP164, GPATCH2, ASXL1, LDB1, NVL, ZNF142, CENPF, ZNF518A, ACSM5, SAP130, MEF2D, GGPS1, PIPOX, PHYKPL, TMEM208, MMS19, HEXIM2, USP39, NDUFB10, WDR24, TPR, ZNF587, HAAO, DNM1L, KSR1, TSR3, KIAA2013, ZNF688, MPZL1, ISG20L2, PEX11G, TLCD5, ABAT, ZNF234, ZNF547, UBE2D1, PACC1, MTHFS, SMIM12, ABHD14B, ST3GAL3, ANKRD52, MPI, MCMBP, RNF44, ZNF875, PTPN12, FBXO28, R3HDM1, ECHDC3, GATB, HIRIP3, SERPING1, TAF1D, ZNF8, CNIH4, UBAP2, KANSL3, CNOT6, TBC1D12, NUBP1, ACSM2A, SLC25A10, IRF2BP2, CEP295, BLZF1, SDHB, KLC4, CNOT11, ACSM2B, FOXK1, EEFSEC, SURF1, ZNF529, YOD1, LARP1, ZNF260, MRPL46, GALNT2, UQCRC1, AURKAIP1, MRE11, AQP7, COG2, RGPD4, TMEM183A, UROD, ANKS4B, DNAH14, DDX59, ABCC10, UBAP2L, TFB2M, RBM12, RC3H1, HMGCL, AMMECR1L, ADCY6, TCERG1, POM121, MGA, PRRC2B, GK5, CRAT, TARBP1, PCK2, ZNF304, EXOC8, ZNF143, LDHD, BRD1, NT5C2, AK2, SLC66A2, LPGAT1, ZNF461, CPD, WDR26, DMTF1, ZNF283, ORAI3, UNC119B, ZSCAN29, PPP1R15B, BLVRB, UBA2, TRAF5, BCL9, BMPR1A, RBM34, ZNF124, SMARCC1, ENTREP3, MDM4, WDR37, MPG, ZNF567, ERLEC1, HAGH, IARS1, HSD17B10, U2SURP, INTS3, PUS7, PRR12, GATAD2B, BDH2, TDG, ROGDI, SWT1, SGF29, RRP15, AKR7A2, DENND1B, CIDEB, IPO9, THUMPD2, HECTD2, RBP5, MYRF, TCF3, MTTP, TIA1, POGK, BPNT1, ZNF146, HEATR1, PAXIP1, HAO1, OCEL1, EGLN1, QPRT, FAHD2A, UBALD1, TRIM59, TSNAX, DENND4B, NUBP2, CCDC6, GPD1, ACOT4, CD46, KCTD7, SH3BP5L, PYGO2, ZNF440, RCOR3, PRMT3, AREL1, TNKS2, CRKL, ACADL, PLAAT3, TBCE, PINK1, UBXN2A, ZNF432, DNA2, ANGEL2, SLC39A6, TGIF2, RO60, CCNJ, ZNF761, NAGLU, TET3, EDEM3, RAB29, EDRF1, SMG7
Column: 13045_2018_595_MOESM8_ESM.xlsx-Correlated_genes-Table_S4_1_Genes_correlated_with_B3GALNT2_from_TCGA_data_Pearson_R_0_3_and_Spearman_R_0_3
Caption: out 447 genes that conferred strong correlation with B3GALNT2 (Fig. 5a and Additional file **8**)  Table S4. Genes correlated with B3GALNT2 from TCGA data and their Functional enrichments. (XLSX 29 kb)

Paper: PMC5885466
